Paper: PMC3464734
Gene lists read by software from the paper's tables and supplementary files (Rummagene). Names were converted to human gene symbols, whatever the organism studied; row order is not kept.

Column: 1742-2094-9-140-S1.xls-References-Gene_Symbol; 1742-2094-9-140-S2.xls-Expression_data-Microarray_data_signal_intensities_-_baseline; 1742-2094-9-140-S3.xls-Gene_expression_analysis-Microarray_data_signal_intensities
Caption: that were redundantly mentioned in these publications together with their mutual interactions (Additional file **1**)  Additional file 1References to review articles addressing the genes involved in IFN-related pathways  Click here for file
Genes (56): STAT2, IKBKB, MAPK8, JAK1, TLR8, TYK2, RIGI, EIF2AK2, REL, AKT1, IFI27, ISG20, NFKBIA, TICAM2, MX1, CXCL10, IKBKE, TIRAP, RSAD2, TICAM1, SOCS3, IRF9, IFIH1, MAP3K7, MAPK14, RELA, IRAK1, CHUK, IRAK4, TLR7, IFNAR1, TNFSF10, TRAF6, RELB, IFNB1, ATF2, TLR4, PIK3R1, NFKB1, TBK1, STAT1, IRF3, SOCS1, ZBP1, ISG15, IFIT1, TLR9, TLR3, IRF7, MYD88, OAS1, NFKB2, MAVS, TRAF3, JUN, IFNAR2
